Paper: PMC9429625
Gene lists read by software from the paper's tables and supplementary files (Rummagene). Names were converted to human gene symbols, whatever the organism studied; row order is not kept.

Column: 12987_2022_Article_365.nxml--Primary_Abs
Caption: as follows: MSCs at passage 3 were seeded at the concentration of 3 × **1**  List of primary and secondary antibodies applied to IHC and RNAscope IHC/ISHCCL2/MCP1CD31CD45Claudin-5Collagen type IVGFAPGFPIBA1NG2OccludinSALL1TMEM119
Genes (7): CSPG4, PECAM1, SALL1, TMEM119, AIF1, PTPRC, GFAP
